Gene lists read by software from the paper's tables and supplementary files (Rummagene). Names were converted to human gene symbols, whatever the organism studied; row order is not kept.

Genes (7): BMP2, CITED2, DVL1, FBN1, HAND1, SHOX2, TBX5
Column: pone.0005008.s005.xls-heart_development-Unnamed_1
Caption: heart development. The gene ID of the GO categories mentioned above are listed in **Table S2**  Gene ID in the different GO categories(0.03 MB XLS)  Click here for additional data file

Genes (15): BCL10, CARD19, EEF1D, ERC1, F2R, G3BP2, IKBKE, MALT1, MIB2, RHOA, SECTM1, TMEM101, TNFRSF10A, TNFRSF10B, TRIM38
Column: pone.0005008.s005.xls-ikbkinasenfkbcascade-Unnamed_1
Caption: heart development. The gene ID of the GO categories mentioned above are listed in **Table S2**  Gene ID in the different GO categories(0.03 MB XLS)  Click here for additional data file

Genes (39): ARL3, DIS3, EIF4A3, EXOSC8, FARS2, FRG1, G3BP2, GAR1, HNRNPF, KRR1, LSM7, NCBP1, NUP42, POP5, PPAN, PRPF8, PUS3, RBM17, RNPS1, RPF1, RPP30, SF3B3, SF3B5, SNRNP70, SNRPC, SNRPE, SNRPG, SRSF2, SRSF5, SSB, TRDMT1, TRMT1L, TRMU, TSEN2, UTP20, UTP6, WBP11, ZNF638, ZRSR2
Column: pone.0005008.s005.xls-RNA_processing-Unnamed_1
Caption: heart development. The gene ID of the GO categories mentioned above are listed in **Table S2**  Gene ID in the different GO categories(0.03 MB XLS)  Click here for additional data file

Genes (25): BRSK1, CHAF1A, ERCC1, ERCC8, FANCD2, FANCE, FBH1, GTF2H3, GTF2H4, GTSE1, MDC1, MLH3, MRE11, NAE1, NEIL2, PARP2, PCNA, PML, RAD21, REV3L, SLX1B, SPRTN, TLK1, TP53, XRCC5
Column: pone.0005008.s005.xls-response_to_DNA_damage_stimulus-Unnamed_1
Caption: heart development. The gene ID of the GO categories mentioned above are listed in **Table S2**  Gene ID in the different GO categories(0.03 MB XLS)  Click here for additional data file

Genes (7): BCL2L10, DIABLO, F2R, LAMTOR5, TNFRSF10A, TNFRSF10B, TP53
Column: pone.0005008.s005.xls-regulation_of_caspase_activity-Unnamed_1
Caption: heart development. The gene ID of the GO categories mentioned above are listed in **Table S2**  Gene ID in the different GO categories(0.03 MB XLS)  Click here for additional data file

Genes (41): ANAPC4, ANAPC5, AXL, BCL10, BRSK1, CCNG1, CCNT1, CCT4, CD28, CDC73, CDK5R2, CDKN2D, CDKN3, CITED2, CLK1, DLGAP5, DST, DUSP4, E2F5, EXT1, F2R, FGF1, GTSE1, HEXIM1, ING4, IRF1, KAT2B, NAE1, NF2, NFYC, PCNA, PLAGL1, PML, PNN, RB1, RHOB, SEPTIN9, SUFU, SUPT3H, TP53, UHMK1
Column: pone.0005008.s005.xls-regulation_of_cell_cycle-Unnamed_1
Caption: heart development. The gene ID of the GO categories mentioned above are listed in **Table S2**  Gene ID in the different GO categories(0.03 MB XLS)  Click here for additional data file

Genes (8): HNF4G, NR1H3, NR4A2, NR6A1, PGRMC2, PPARD, RARB, RORA
Column: pone.0005008.s005.xls-steroid_hormone_receptor_activi-Unnamed_1
Caption: heart development. The gene ID of the GO categories mentioned above are listed in **Table S2**  Gene ID in the different GO categories(0.03 MB XLS)  Click here for additional data file

Genes (177): ACTL6A, AFF3, ALX4, ASCC3, BAZ1A, BCL11A, BMAL2, CAMTA1, CBY1, CCNT1, CDC73, CEBPB, CHAF1A, CHD4, CHD9, CHRAC1, CITED2, CLOCK, CREB3L3, CTNND2, DLX1, DNM2, E2F5, ELOF1, ENO1, EOMES, ERC1, ERCC8, FOXA1, FOXD2, FOXF2, FOXM1, GRIP1, GSC, GTF2A1, GTF2H3, GTF2H4, GTF3C4, HAND1, HDAC6, HEXIM1, HHEX, HNF4G, HNRNPUL1, HOXA5, HOXC4, HOXD13, ID2, ILF2, ING4, INSM1, IRF1, IRF3, IRX6, JARID2, KAT2B, KDM3A, KDM4A, KDM4D, KMT2E, LEF1, LMX1A, LMX1B, MAP3K13, MEIS1, MEIS2, MLLT6, MSX2, MTA2, MYOCD, NCOA7, NDUFA13, NFATC4, NFIB, NFIL3, NFYC, NKX2-8, NKX6-1, NOCT, NOTCH1, NPAS1, NR1H3, NR4A2, NR6A1, NSD2, OTX1, OTX2, PEG3, PHF6, PHF7, PKNOX2, PLAGL1, PML, PNN, POLR2F, POLR3G, POU1F1, PPARD, PRDM2, PRDM4, PWP1, RAB13, RAB1A, RARB, RB1, RERE, REXO4, RNPS1, RORA, RPL6, RREB1, RUNX1, SALL4, SATB2, SERTAD2, SHOX2, SIX2, SMAD7, SMAD9, SMARCA4, SMARCD2, SNAPC2, SNF8, SP1, SP110, SSB, SUPT3H, SUZ12, TAF11, TAF5L, TAL2, TBX15, TBX2, TBX5, TCEA1, TFAP2A, TGFB1I1, TIGD5, TLE6, TP53, TRPS1, TWIST1, UBR7, VGLL3, ZBTB5, ZBTB6, ZEB1, ZFP37, ZFP62, ZIC3, ZIM2, ZNF135, ZNF160, ZNF165, ZNF189, ZNF205, ZNF256, ZNF277, ZNF292, ZNF397, ZNF426, ZNF438, ZNF44, ZNF480, ZNF510, ZNF514, ZNF516, ZNF548, ZNF559, ZNF560, ZNF562, ZNF575, ZNF586, ZNF627, ZNF669, ZNF682, ZNF85
Column: pone.0005008.s006.xls-Sheet1-Symbol
Caption: enriched (Figure 1) and we decided to deeply analyze this list of 179 genes (**Table S3**)  179 enriched trascriptional target from the Webgestalt classification. Additional references cited in this table: [2]–[7] 2. Lo Iacono M, Di Costanzo A, Calogero RA, Mansueto G, Saviozzi S, et al. (2006) The Hay Wells syndrome-derived TAp63alphaQ540L mutant has impaired transcriptional and cell growth regulatory activity. Cell Cycle 5: 78–87. 3. Trink B, Osada M, Ratovitski E, Sidransky D (2007) p63 transcriptional regulation of epithelial integrity and cancer. Cell Cycle 6: 240–245. 4. Laurikkala J, Mikkola ML, James M, Tummers M, Mills AA, et al. (2006) p63 regulates multiple signalling pathways required for ectodermal organogenesis and differentiation. Development 133: 1553–1563. 5. Bernassola F, Oberst A, Melino G, Pandolfi PP (2005) The promyelocytic leukaemia protein tumour suppressor functions as a transcriptional regulator of p63. Oncogene 24: 6982–6986. 6. Ortt K, Raveh E, Gat U, Sinha S (2008) A chromatin immunoprecipitation screen in mouse keratinocytes reveals Runx1 as a direct transcriptional target of DeltaNp63. J Cell Biochem 104: 1204–1219. 7. Guttormsen J, Koster MI, Stevens JR, Roop DR, Williams T, et al. (2008) Disruption of epidermal specific gene expression and delayed skin development in AP-2 gamma mutant mice. Dev Biol 317: 187–195.(0.04 MB XLS)  Click here for additional data file

Genes (30): AFF3, CHRAC1, CITED2, CLOCK, DNM2, ERCC1, ERCC8, HOXC4, ID2, IRF1, IRF3, LEF1, MTA2, NFATC4, NFYC, POLR3G, PWP1, REXO4, RUNX1, SALL4, SATB2, SHOX2, SMAD7, SUPT3H, TBX5, TGFB1I1, TLE6, TRPS1, TWIST1, ZNF256
Column: pone.0005008.s007.xls-ChIP_primers-ACTL6A
Caption: si experiment. A list of the ChIP and RT primers used is provided in **Table S4**  List of primers used in ChIP and RT-PCR experiments.(0.03 MB XLS)  Click here for additional data file

Genes (22): ACTL6A, CHRAC1, CLOCK, GAPDH, ID2, IRF1, IRF3, KDM4D, LEF1, MTA2, NFATC4, NFYC, NR4A2, POLR3G, PWP1, REXO4, SALL4, SMAD7, SNF8, SUPT3H, TGFB1I1, ZNF256
Column: pone.0005008.s007.xls-RT_primers-IVL_invpolucrin
Caption: si experiment. A list of the ChIP and RT primers used is provided in **Table S4**  List of primers used in ChIP and RT-PCR experiments.(0.03 MB XLS)  Click here for additional data file

Genes (1131): ABCB10, ABCG2, ACAP3, ACLY, ACOX1, ACP2, ACRBP, ACTL6A, ACTR1A, ADA2, ADAM2, ADAM8, ADAP1, ADCY3, ADCY8, ADD2, ADGRB2, ADIRF, ADORA3, ADRA2A, AFF2, AGAP1, AGAP2, AGFG2, AGMAT, AHI1, AIF1L, AKAP13, AKT1S1, ALDH16A1, ALG5, ALPI, ALX4, AMD1, AMDHD1, ANAPC4, ANAPC5, ANK1, ANKRD26, ANKRD49, ANKS1A, ANKZF1, ANP32A, ANXA1, ANXA13, ANXA5, AP4S1, AP5S1, APOE, APOL6, ARAF, ARB2A, ARCN1, ARHGAP45, ARHGAP6, ARHGEF10, ARHGEF18, ARIH2, ARL14EP, ARL3, ARPC1B, ARPC3, ASB6, ASCC3, ASTN2, ATCAY, ATG5, ATG7, ATG9A, ATOSB, ATP5IF1, ATP5PB, ATP6AP2, ATP6V1G1, ATRN, ATXN7L1, AVEN, AXL, BAK1, BAP1, BATF3, BAZ1A, BCAT2, BCKDHA, BCL10, BCL11A, BCL2L1, BCL2L10, BCL2L12, BDNF, BID, BIVM, BLOC1S3, BMAL2, BMERB1, BMP2, BMP4, BMS1, BOLA2, BRSK1, BTN3A1, BTNL9, BZW1, C10orf88, C11orf71, C12orf60, C17orf75, C1QL1, C1QTNF8, C1RL, C1orf53, C22orf23, C5AR1, C9orf40, CA6, CA8, CACNA1A, CALCR, CAMTA1, CAPN10, CARD19, CATSPER2, CBY1, CCDC150, CCDC18, CCDC38, CCDC59, CCDC71, CCDC82, CCM2, CCN4, CCNG1, CCNJ, CCNT1, CCR2, CCT3, CCT4, CD164, CD177, CD28, CD320, CDC73, CDCA2, CDH13, CDH18, CDH3, CDIPT, CDK5R2, CDKN2D, CDKN3, CDYL2, CEBPB, CENPI, CENPL, CEP290, CEP57, CEP76, CEP97, CFAP299, CFAP418, CFAP44, CFAP68, CHAC1, CHAF1A, CHCHD5, CHD4, CHD9, CHGA, CHN2, CHRAC1, CHRM2, CHRM3, CHRM5, CHST2, CHST5, CIAPIN1, CIB3, CIMIP1, CITED2, CKLF, CLBA1, CLDN14, CLK1, CLN5, CLOCK, CLPB, CLTA, CMSS1, CNOT9, CNPY2, CNR2, CNTN4, COL4A5, COL4A6, COL5A3, COL9A1, COLGALT1, COPZ2, COQ9, COXFA4L2, CPEB4, CPNE1, CPVL, CRABP1, CRAMP1, CREB3L3, CRTC3, CSTL1, CTDNEP1, CTNNA1, CTNND2, CTNS, CTTNBP2, CWC15, CX3CL1, CYB5D2, CYB5R4, CYP1B1, CYP2C18, CYSLTR2, CYTH1, DAB1, DARS2, DBR1, DCTN6, DDA1, DDX19B, DDX25, DDX31, DEFB129, DEPDC1, DFFA, DGKA, DGKZ, DGLUCY, DHRS1, DHX32, DIABLO, DIAPH2, DIAPH3, DIS3, DLGAP5, DLX1, DMKN, DNAI7, DNAJC12, DNAJC8, DNALI1, DNM2, DNM3, DNTTIP1, DPH1, DPH7, DPP8, DPYSL2, DRAM2, DRC11, DRG2, DST, DTNA, DUSP10, DUSP4, DVL1, E2F5, E4F1, EAPP, EBPL, ECI1, ECSIT, EDIL3, EEF1A2, EEF1D, EGLN3, EHMT1, EIF1AX, EIF2B1, EIF2B2, EIF3B, EIF3H, EIF3I, EIF3M, EIF4A3, EIPR1, ELAVL3, ELMO1, ELOF1, ELP5, ELP6, ELSPBP1, ENO1, ENOPH1, ENSA, ENTPD5, EOMES, ERAS, ERBB4, ERC1, ERCC1, ERCC8, ERI1, ERLIN1, ERO1A, ESD, ESS2, ETFA, ETFRF1, ETHE1, EXOC8, EXOSC8, EXT1, EXTL3, F2R, FAH, FAHD1, FAHD2A, FAIM, FAM167B, FAM76B, FANCD2, FANCE, FARS2, FASTKD5, FBH1, FBN1, FBXL14, FBXO33, FBXW11, FCGR2B, FDXR, FERMT1, FGD6, FGF1, FGF21, FIBP, FILIP1L, FIRRM, FIS1, FKBP15, FKBPL, FOXA1, FOXD2, FOXF2, FOXM1, FPR2, FRAT1, FRG1, FRMD5, FRS3, FTHL17, FUCA1, FUT1, G3BP2, GABRB3, GAGE6, GALNT7, GALR2, GAP43, GAR1, GBE1, GBF1, GCNA, GDF1, GHDC, GINS4, GIP, GJA3, GJB2, GJB5, GJC1, GLB1L, GNG2, GNGT1, GNPDA1, GON7, GORAB, GPN3, GPR32, GPR87, GPT, GPX1, GRIA2, GRID2, GRIK4, GRIP1, GRK3, GSC, GSDMB, GSKIP, GSTO1, GSX2, GTF2A1, GTF2H3, GTF2H4, GTF3C4, GTSE1, H3C1, H3C8, H4C14, H4C7, H4C8, H4C9, HADHA, HADHB, HAGH, HAMP, HAND1, HAPLN2, HAVCR1, HCFC1R1, HCST, HDAC6, HEATR5B, HEG1, HEXB, HEXIM1, HHEX, HILPDA, HLA-B, HLA-E, HLA-F, HLCS, HMGN4, HNF4G, HNRNPF, HNRNPUL1, HOOK3, HOXA5, HOXC4, HOXD13, HPD, HPS6, HSPA6, HSPBP1, HTR1D, HYAL4, IARS1, ICAM2, ID2, IDH1, IDI2, IER3, IER3IP1, IFT140, IGFL2, IGSF9, IK, IKBKE, IL12A, IL1RAPL2, IL21R, IL4R, ILF2, IMPA1, IMPA2, ING4, INPP4A, INSIG2, INSM1, IPPK, IQSEC1, IRF1, IRF3, IRX6, ISOC2, ITFG1, ITGAM, ITIH5, JAG1, JAK1, JARID2, JPH2, JRKL, KANSL2, KAT2B, KBTBD6, KCNAB1, KCNK1, KCTD3, KCTD9, KDM3A, KDM4A, KDM4D, KEL, KIAA0513, KIAA1191, KIF26B, KLC4, KLHL14, KLK1, KLK15, KLK6, KLRF1, KMT2E, KPTN, KRI1, KRR1, KSR2, KYAT3, LACTB, LACTB2, LAMTOR2, LAMTOR3, LAMTOR5, LARS1, LAS1L, LAX1, LEF1, LEMD3, LEPR, LGALS2, LIFR, LMX1A, LMX1B, LPCAT3, LRFN3, LRMDA, LRPPRC, LRRC20, LRRC32, LSM12, LSM7, LTBP1, LYN, LYRM2, LYRM4, LZIC, MALT1, MANSC1, MAP3K1, MAP3K13, MAPRE3, MBP, MC5R, MCCC2, MCHR2, MCM3AP, MDC1, MDGA1, MDGA2, MDN1, MED12L, MEFV, MEIS1, MEIS2, METAP1D, METTL18, METTL25, METTL4, MFAP1, MFSD11, MIB2, MLF1, MLH3, MLLT6, MMP11, MMP23B, MOBP, MOCS1, MON1A, MOV10, MPO, MPST, MPZL2, MRE11, MRPL2, MRPL34, MRPL42, MRPL50, MRPS14, MRPS28, MRRF, MS4A5, MST1R, MSX2, MTA2, MTX2, MYNN, MYO1B, MYOCD, NAE1, NASP, NBEA, NCBP1, NCOA7, NDC80, NDEL1, NDNF, NDUFA13, NDUFA2, NDUFA7, NDUFB7, NEIL2, NEK1, NEU3, NF2, NFATC4, NFIB, NFIL3, NFKBID, NFYC, NHERF1, NIBAN3, NIPSNAP1, NKX2-8, NKX6-1, NMNAT1, NOCT, NODAL, NOL11, NOTCH1, NPAS1, NPM3, NPRL3, NR1H3, NR4A2, NR6A1, NREP, NRIP2, NRIP3, NRN1, NRXN1, NSD2, NSRP1, NTMT1, NTN4, NTRK2, NTRK3, NUDT17, NUDT5, NUP155, NUP214, NUP42, NWD1, NXN, NXPH4, OASL, OAZ2, OCIAD1, ODF2, OGA, OGT, OPN1SW, OR1F1, OR3A2, OR7A5, OTUD4, OTX1, OTX2, OXTR, P2RX4, PACC1, PACRG, PAGE5, PAH, PAIP2B, PAK6, PALS1, PAN2, PARD6B, PARP2, PBDC1, PBOV1, PCED1A, PCGF1, PCNA, PCNX2, PDCD6IP, PDCL, PDE1C, PDE3A, PDE4B, PDE4D, PDE4DIP, PDGFRL, PDRG1, PEG3, PENK, PES1, PEX1, PEX14, PGD, PGRMC1, PGRMC2, PHEX, PHF6, PHF7, PHKG2, PIBF1, PIH1D1, PIK3IP1, PIK3R5, PIP5K1A, PKD1L1, PKN3, PKNOX2, PLA2G4C, PLA2G7, PLAGL1, PLIN3, PMAIP1, PML, PNN, POGLUT2, POLR2F, POLR3G, POP5, POPDC3, POU1F1, PPAN, PPEF1, PPIP5K1, PPM1E, PPP1R1B, PPP2R5B, PPP6C, PPP6R3, PRC1, PRDM2, PRDM4, PRDX5, PRICKLE4, PRKN, PRLR, PRMT1, PRMT2, PRMT6, PROC, PRODH2, PROK2, PROX1, PRPF8, PRR13, PRRG1, PRSS27, PSG3, PSMC3, PSMD4, PSMG2, PTAFR, PTGIS, PTPRB, PTPRN2, PUM1, PUS3, PWP1, PYM1, R3HDM1, RAB13, RAB1A, RAB33A, RAB37, RAB6A, RABEP1, RABGEF1, RABL6, RAC1, RAD21, RAE1, RAET1L, RALGPS2, RANBP3, RAP1GDS1, RARB, RARS1, RB1, RBBP8, RBM17, RBM7, RBMXL1, RCAN3, RCC2, RERE, REV3L, REXO4, RFFL, RGS13, RGS20, RHCE, RHNO1, RHOA, RHOB, RIPPLY2, RNASE7, RNF10, RNF144A, RNF144B, RNF150, RNF157, RNF17, RNF170, RNF187, RNF19A, RNF41, RNPS1, RORA, RPA4, RPAP1, RPF1, RPL18A, RPL21, RPL24, RPL27A, RPL29, RPL32, RPL41, RPL6, RPP30, RPS17, RPS27L, RPS5, RPS9, RRAS2, RREB1, RSL1D1, RSRC1, RTL10, RTP4, RTRAF, RUFY4, RUNX1, S100A11, S100Z, SALL4, SAMD11, SAMD13, SANBR, SAR1A, SATB2, SCG3, SCP2, SDSL, SEC24C, SEC61A2, SECTM1, SEMA3A, SENP2, SERPINB5, SERPINB7, SERPINF1, SERTAD2, SETBP1, SEZ6L, SF3B3, SF3B5, SFXN2, SH3TC1, SHOX2, SHPK, SIX2, SLC15A2, SLC23A2, SLC25A15, SLC28A2, SLC30A4, SLC31A1, SLC32A1, SLC33A2, SLC3A1, SLC4A7, SLC5A11, SLC6A15, SLC9B1, SLX1B, SLX9, SMAD7, SMAD9, SMARCA4, SMARCD2, SMC4, SMCO4, SMCR8, SMPDL3B, SMURF2, SNAP91, SNAPC2, SNAPIN, SNF8, SNIP1, SNRNP70, SNRPC, SNRPE, SNRPG, SNX14, SNX27, SNX9, SOBP, SOCS6, SOFU1, SORBS3, SP1, SP110, SPAG1, SPATA7, SPICE1, SPINK2, SPPL2B, SPRTN, SPTLC1, SRBD1, SRGN, SRL, SRP68, SRSF2, SRSF5, SS18L2, SSB, SSPN, STAC3, STAG1, STATH, STBD1, STIL, STIP1, STK16, STK32C, STOML1, STRIP2, STRN3, SUFU, SULF1, SULT1A3, SUMF1, SUMO2, SUPT3H, SUZ12, SWT1, SYPL1, SYT9, SYVN1, TAF11, TAF5L, TAGLN2, TAL2, TANC1, TASL, TATDN3, TBC1D1, TBC1D15, TBC1D17, TBC1D5, TBC1D8, TBX15, TBX2, TBX5, TBXA2R, TCEA1, TENT4B, TENT5B, TEP1, TESC, TEX2, TFAP2A, TFF1, TFPI2, TGFB1I1, THAP8, THEM4, THOC6, THUMPD1, TIAM1, TIGD5, TIMCC, TIMM17A, TK2, TLE6, TLK1, TMBIM6, TMC7, TMCO6, TMED5, TMEM101, TMEM109, TMEM132D, TMEM160, TMEM234, TMEM35A, TMEM40, TMEM9, TMSB4X, TMTC3, TNFAIP8, TNFRSF10A, TNFRSF10B, TNRC18, TNS4, TOP3A, TP53, TPTE, TRA, TRAP1, TRAPPC12, TRAPPC6A, TRDMT1, TRIM14, TRIM2, TRIM26, TRIM38, TRIM6, TRMT10A, TRMT10C, TRMT112, TRMT1L, TRMU, TRPC6, TRPM7, TRPS1, TSACC, TSEN2, TSPAN15, TSSK6, TST, TSTD2, TULP2, TUT1, TWIST1, TXN2, TYR, UBASH3B, UBE2F, UBE2H, UBE2J2, UBE2L3, UBOX5, UBQLN4, UBR7, UHMK1, ULK4, UNC13B, UNC45A, UNC5A, UQCC1, UQCR11, UQCRC1, URB2, USO1, USP24, USP36, USP37, USP48, USP6, USP9X, UTP20, UTP23, UTP6, UTRN, UTY, UXS1, VEZT, VGLL3, VMO1, VPS13B, VPS16, VPS45, VPS8, VWC2, WBP11, WDFY2, WDR18, WDR35, WDR45, WDR5, WDR54, WDR59, WDR62, WDR70, WDR76, WDR77, WDR82, WDR88, WDR91, WFDC3, WNT10B, WRAP53, WSB1, XIRP2, XKR4, XKR9, XRCC5, XRRA1, XYLB, YBEY, YWHAZ, ZBED4, ZBTB5, ZBTB6, ZC3H10, ZC3H18, ZCCHC8, ZDHHC11, ZDHHC20, ZEB1, ZFAND1, ZFP37, ZFP62, ZIC3, ZMYND8, ZNF135, ZNF160, ZNF165, ZNF189, ZNF205, ZNF256, ZNF277, ZNF292, ZNF329, ZNF397, ZNF426, ZNF438, ZNF44, ZNF480, ZNF503, ZNF510, ZNF514, ZNF516, ZNF536, ZNF559, ZNF560, ZNF562, ZNF575, ZNF586, ZNF627, ZNF638, ZNF653, ZNF669, ZNF682, ZNF704, ZNF85, ZNHIT2, ZRANB3, ZRSR2, ZSWIM2
Column: pone.0005008.s004.xls-geneID-Gene_Symbol
Caption: spotted on the two arrays. The complete list of the gene ID is in **Table S1**  Extended list of p63 targets: 1259 gene id and genomic coordinates. The back rows are genes coming from the CpG island array, while the blue ones are from the promoter array. The genes in common between the two platforms are in red. The annotation in the ChIP column is the same as in Table I. s are data from [1]. The letters in the column other sip63 experiments are the same as in Table I. The other worksheet lists the genomic coordinates of the positive clones from both CpG and promoter arrays. They can be uploaded on the UCSC genome browser (human, March 2006 assembly) 1. Birkaya B, Ortt K, Sinha S (2007) Novel in vivo targets of DeltaNp63 in keratinocytes identified by a modified chromatin immunoprecipitation approach. BMC Mol Biol 8: 43(0.24 MB XLS)  Click here for additional data file

Paper: PMC2672041
